Paper: PMC3937001
Source: Rummagene, which extracts columns of genes from supplementary tables. Genes are given as human symbols even where the study used another organism, and not in the table's order.

Column: 1471-2202-15-29-S3.xlsx-Young_vs_Old-Unnamed_18
Caption: males. A full list of the GO terms can be found in Additional file **3**  Additional file 3A complete list of the Gene Ontology analysis. For female vs. male comparison, 189 descriptions, their p-values, and the genes that were included in the description are given. For young vs. old comparison. 299 descriptions, their p-values, and the genes that were included in the description are given  Click here for file
Genes (5): EBPL, FADS2, FOXN4, L2HGDH, NPL

Column: 1471-2202-15-29-S3.xlsx-Young_vs_Old-Unnamed_64
Genes (5): ARPC1A, AURKB, MAB21L2, PDIK1L, YIPF3

Column: 1471-2202-15-29-S3.xlsx-Young_vs_Old-Unnamed_66
Genes (5): BMP2, BNIP2, POP7, QTMAN, SUFU

Column: 1471-2202-15-29-S3.xlsx-Young_vs_Old-Unnamed_72
Genes (5): APOM, LRPPRC, UQCRC2, WDR43, ZNF346

Column: 1471-2202-15-29-S3.xlsx-Young_vs_Old-Unnamed_101
Genes (5): BNIP2, CD74, PSMD10, TAF7, TNC

Column: 1471-2202-15-29-S3.xlsx-Young_vs_Old-Unnamed_114
Genes (5): HS6ST2, IDH2, MYL10, RHBDL3, UGDH

Column: 1471-2202-15-29-S3.xlsx-Young_vs_Old-Unnamed_135
Genes (5): ALG11, CCNG1, POFUT2, SNRPB, WDR5

Column: 1471-2202-15-29-S3.xlsx-Young_vs_Old-Unnamed_136
Genes (5): DUSP1, KDM5C, RIPK2, TCF12, TMEM86B

Column: 1471-2202-15-29-S3.xlsx-Young_vs_Old-Unnamed_173
Genes (5): CTBS, DNAH3, PTPRO, RAD51, SEC22A

Column: 1471-2202-15-29-S3.xlsx-Young_vs_Old-Unnamed_186
Genes (5): GDPD1, ICMT, MIB1, PKLR, SIDT1

Column: 1471-2202-15-29-S3.xlsx-Young_vs_Old-Unnamed_195
Genes (5): BMI1, FBXW2, NEO1, RPS29, SMPD4

Column: 1471-2202-15-29-S3.xlsx-Young_vs_Old-Unnamed_218
Genes (5): CHURC1, LIMA1, MCM4, S1PR1, STX3

Column: 1471-2202-15-29-S3.xlsx-Young_vs_Old-Unnamed_228
Genes (5): GLRX3, INSIG2, MSMO1, SUPT5H, WDR36

Column: 1471-2202-15-29.nxml--Human_ortholog
Caption: 8 (pvalb8), peroxisome proliferator-activated receptor gamma, coactivator 1 beta (ppargc1b), and insulin-like growth factor **2**  Genes selected for qPCR validationIGF2BP3ACHEIGF1OCM2PPARGC1BSMURF2LMO4IGFBP2
Genes (8): ACHE, IGF1, IGF2BP3, IGFBP2, LMO4, OCM2, PPARGC1B, SMURF2
